Source: Rummagene, which extracts columns of genes from supplementary tables. Genes are given as human symbols even where the study used another organism, and not in the table's order.

Genes (56): SKA2, SLC38A9, CASD1, MBNL3, C1GALT1, FUNDC2, SOAT1, DSC3, SEC62, VBP1, PALM3, LRRC37A, RBMY1E, VAPA, AKR1C2, RTN4RL1, SNCB, RIT1, ZNF845, CFB, ACKR5, TAF9B, SFT2D2, ZNF841, KIFAP3, PNMA2, RPS6KA6, TSPY1, BLZF1, SKIL, MTM1, GOSR1, SNRPN, GLRA2, BCAP29, ZC3H12C, COX7B, GATM, HYCC2, GPHRB, RBM7, KCNJ1, FRK, MAGT1, SPCS2, USP17L2, GLI1, SRP9, KDM6A, RPS4Y1, NECAP1, CCNE2, PIGN, ITPR2, NSF, TMEM210
Column: 13014_2016_623_MOESM2_ESM.xlsx-Gene_List-MI_genes

Genes (89): LY6G6C, BPIFB2, TEX14, PLD3, ZNF317, OBSCN, DNAJC21, SLC9A3, FLYWCH2, AP2B1, GSDMA, BCAR1, IER5, OR13H1, RNF121, BNC1, CNTROB, COQ8B, GANAB, TM9SF1, IL17RA, TMEM95, IFNA2, IGF2BP1, IER2, TP53TG5, MAGEA2, NUDT9, CLDN17, DDX43, ARTN, EIF5, POTEF, SRPRA, SLC10A7, FDXACB1, APC, PRKCSH, ZFP92, RRM2, HES1, GPR158, WHR1, DNAJB14, TSPAN15, SPACA5, BDKRB1, MGAT1, RRAS, MYH7B, MPZL1, FAM168B, CA9, GMPR, SYNGR2, RPS27A, PLPP5, SFT2D2, GABRA3, MTTP, MTCH1, SCAMP5, TAX1BP3, TMEM147, PACSIN2, RAB2B, SLC39A7, FABP6, TPM4, SLC12A8, TFCP2L1, NRIP2, KRT40, ISCA2, PLIN1, SUSD6, CLPTM1, PAH, UPK1A, HYOU1, PDIA5, PTAR1, TMPRSS4, LRRC59, INPP4A, COPG1, FREM1, VDAC3, RFT1
Column: 13014_2016_623_MOESM2_ESM.xlsx-Gene_List-TO_genes

Genes (88): RPS27A, SLC12A8, RRAS, PACSIN2, ZFP92, OR13H1, SUSD6, DDX43, SLC39A7, CLDN17, FLYWCH2, FABP6, BPIFB2, FAM168B, TMEM147, SPACA5, BNC1, NRIP2, DNAJB14, TAX1BP3, PRKCSH, WHR1, TSPAN15, LY6G6C, TEX14, ISCA2, EIF5, BDKRB1, GANAB, RRM2, OBSCN, FREM1, SLC9A3, GSDMA, POTEF, BCAR1, HES1, MTCH1, SYNGR2, SCAMP5, SLC10A7, COQ8B, IL17RA, PLPP5, MAGEA2, SRPRA, MTTP, PDIA5, UPK1A, PTAR1, FDXACB1, CNTROB, PLD3, MYH7B, TMPRSS4, GABRA3, DNAJC21, ARTN, RAB2B, APC, ZNF317, COPG1, INPP4A, MPZL1, RFT1, HYOU1, LRRC59, TPM4, MGAT1, TM9SF1, IFNA2, RNF121, KRT40, IER5, VDAC3, NUDT9, GPR158, CLPTM1, SFT2D2, AP2B1, CA9, TMEM95, IER2, GMPR, TP53TG5, PAH, IGF2BP1, TFCP2L1
Column: 13014_2016_623_MOESM2_ESM.xlsx-TO_GENES-ID

Genes (55): SPCS2, GLRA2, CASD1, RTN4RL1, SLC38A9, RPS6KA6, ZC3H12C, SNCB, SFT2D2, FUNDC2, USP17L2, KDM6A, NECAP1, SNRPN, ITPR2, HYCC2, COX7B, AKR1C2, MBNL3, ZNF845, VBP1, CCNE2, RIT1, SKIL, GOSR1, TMEM210, RPS4Y1, GLI1, DSC3, TSPY1, KIFAP3, LRRC37A, ACKR5, NSF, GATM, RBMY1E, RBM7, PIGN, SOAT1, BCAP29, SEC62, GPHRB, C1GALT1, BLZF1, MAGT1, PNMA2, PALM3, MTM1, TAF9B, VAPA, CFB, SRP9, ZNF841, FRK, KCNJ1
Column: 13014_2016_623_MOESM2_ESM.xlsx-MI_GENES-ID

Paper: PMC4804643
